Paper: PMC12264221
Gene lists read by software from the paper's tables and supplementary files (Rummagene). Names were converted to human gene symbols, whatever the organism studied; row order is not kept.

Column: mmc3.xlsx-Phenotypes-Unnamed_4
Genes (6): CNTNAP5, PNPLA3, SERPINA1, SLC6A14, TEX36, USH1C
